Paper: PMC4527231
Gene lists read by software from the paper's tables and supplementary files (Rummagene). Names were converted to human gene symbols, whatever the organism studied; row order is not kept.

Column: 13069_2015_Article_31.pdf-3-Unnamed_0
Genes (7): CXCL2, RND1, CXCL1, CXCL10, KRT20, LY86, CAPN6

Column: 13069_2015_31_MOESM2_ESM.xlsx-Sheet1-Gene_Symbol
Genes (271): TNFRSF11B, SPP1, PAMR1, SULT1E1, SMIM3, PRR16, MARCHF4, LONRF3, ADAM12, FLNC, PDGFA, ADAMTS5, GRB14, TMEM158, GAL3ST4, RAMP1, DHRS3, DUSP6, MYH10, ITIH3, FHL1, NRXN3, VTN, MLYCD, RARB, DCTN1, IL33, KCNMA1, MEX3A, PRSS12, NGF, HOXA5, AKR1C2, ROR1, ERI1, LMO2, NDRG4, SSTR1, PRXL2A, RGMB, FADS3, PLIN2, CNN1, ITGA11, STC1, SYNPO2L, RTP4, CALD1, ALDH1A1, MAP3K7CL, FST, ALDH1B1, ITGBL1, ALPL, POPDC2, LIMCH1, SYNPO2, ADH1C, ID1, PLAT, KCTD12, TRAM2, ABI3BP, PAPPA, DCN, VLDLR, TXNIP, MMP1, PRSS35, LBH, NR4A2, GDF5, MYBL1, GDF6, SPATA18, KCNK2, ADH1A, KRT7, SCN9A, ESM1, GPC1, TSPAN13, PDGFRL, ASPN, LIF, PRKCA, NFKBIA, HPCAL1, TAGLN, RNF144B, CNKSR3, HSPB7, ITGA4, SIK1, HSPB1, THBS3, CSPG4, PPP1R14A, SOX4, TSPAN14, ADH1B, SLC9A9, ASS1, TENT5B, LOX, CRYAB, GBP4, HACD1, MYL9, MEST, ACSL5, MYOZ2, CYP26B1, SLC4A5, OSR1, EFEMP1, STARD5, CEMIP, MFGE8, TCIM, PLA2G4A, CCDC80, ANXA10, SCUBE3, SERPINB2, ADAMTS4, HSPB6, GLS, NFASC, RGS4, IL1B, ST6GAL1, BCL2A1, TSC22D3, SLIT3, IL13RA2, COL6A1, PDLIM7, MTUS1, ID3, MFAP4, C4B, DRAM1, ALDH1L2, ITGA7, DIAPH3, SLC7A5, HHEX, ITGA1, NOTCH3, PHGDH, LMCD1, VCAM1, SPDL1, CTSS, AKR1C1, CCDC81, COL5A1, TNFRSF12A, AADAC, CD248, NPTX1, S100A10, OXTR, FAP, PDK4, NALF1, CD14, PLAU, MYCT1, LOXL1, CLEC2B, SH2D4A, RDH5, CNN2, SHROOM3, HSPG2, BST1, PTPRN2, CSRP2, PLPP3, FGF1, ITGA3, PDCD1LG2, ASNS, ITGA2, SERPINE2, DES, SEMA3B, TFPI, CPA4, KRT18, C1orf198, MRGPRF, SGIP1, GCNT4, RBP1, DDAH1, ATP2B4, CLEC3B, PLEC, DYSF, GIMAP2, SCPEP1, F11R, INKA2, PTGDS, TNC, SPEG, CA12, AQP1, DAAM2, PRUNE2, TNNT2, TCEAL7, KLF4, ANKRD1, TGFBR1, NEFM, S1PR3, PITPNC1, DAB2, FOXF1, EDIL3, SEPTIN11, ENAH, SRPX2, FLNA, DEPTOR, TNNC1, CTPS1, SEBOX, ACAN, TUFT1, CERKL, LMOD1, MGARP, GMFG, SYNE3, EDNRB, TBX4, KCTD20, SATB1, RARRES2, ADORA2A, MAMDC2, CD68, BPGM, MN1, ALPK2, CMKLR2, AJUBA, AMIGO2, ACTG2, DGKG, C4A, COLGALT2, SLC8A1, SLC24A3, IFI30, LIMS2, FSTL1, BMP2, PLCB4, RASSF9, MAP2K3, MEOX2, PDE1C, ACTA2, THBD, PYGB
